Paper: PMC7590432
Gene lists read by software from the paper's tables and supplementary files (Rummagene). Names were converted to human gene symbols, whatever the organism studied; row order is not kept.

Column: ol-20-06-12221.nxml--UCSC_RefGene
Caption: twin was compared with the other healthy siblings in Group 4 are presented in **Table VI**  Genes demonstrating methylation differences between the healthy monozygotic twin, and the other healthy siblingsACOT11CASQ2DNTTIP2FLNBHRH1ITIH3CYP2U1CTNND2TRIOCYB5R4HIVEP2C7orf45C9orf171LOC253724LUZP1MYCBP;GJA9SLC2A1-AS1HDAC4LTFFBXW12IGF2BP2RPL9;LIASFAM114A2PRDM6TGFBISLC25A13TGZFATACTN3SHANK2OR52B4AEBP2DYRK4KLHL36OR4D1UPF1
Genes (32): ACOT11, ACTN3, AEBP2, CASQ2, CFAP77, CTNND2, CYB5R4, CYP2U1, DNTTIP2, DYRK4, FAM114A2, FBXW12, FLNB, HDAC4, HIVEP2, HRH1, IGF2BP2, ITIH3, KLHL36, LTF, LUZP1, OR4D1, OR52B4, PRDM6, SHANK2, SLC25A13, SSMEM1, TG, TGFBI, TRIO, UPF1, ZFAT
